Source: Rummagene, which extracts columns of genes from supplementary tables. Genes are given as human symbols even where the study used another organism, and not in the table's order.

Genes (7): EGFR, FGFR1, HP, MTOR, NR2F1, PI3, PPP1CB
Column: molecules-26-07257.nxml--Dataset; molecules-26-07257.nxml--Acronym
Caption: in which 10 for classification and 10 for regression were selected from different sources. **Table 7**  Overview of the datasets of drug properties (left for regression and right for classification)EGFREAR3AUR3FGFR1MTORPI3LogSLipoBPMP

Paper: PMC8658888
